Paper: PMC2675137
Gene lists read by software from the paper's tables and supplementary files (Rummagene). Names were converted to human gene symbols, whatever the organism studied; row order is not kept.

Column: v1.xml-Table_2-Unnamed_2
Genes (8): IL18RAP, KIF21B, CCNY, JAK2, IL12B, CDKAL1, LYRM4, STAT3

Column: v1.xml-Table_3-Unnamed_2
Genes (9): ICOSLG, ITLN2, GCKR, PUS10, CCR6, SLC22A23, EMSY, ORMDL3, PTPN22
